Paper: PMC10111795
Source: Rummagene, which extracts columns of genes from supplementary tables. Genes are given as human symbols even where the study used another organism, and not in the table's order.

Column: supp_mcs.a006245_Supplemental_Tables.xlsx-Supplementary_table_1-Gene
Caption: Supplemental Material
Genes (15): ANXA7 ATP8B1 BRD1 CADM1 CSNK1E FRYL IGFBP1 MAMDC2 MAOB MTMR11 N4BP2L2 PPFIA2 PRDM12 SPATA31H1 THSD7A

Column: supp_mcs.a006245_Supplemental_Tables.xlsx-Supplementary_table_2-Gene
Caption: Supplemental Material
Genes (14): COL24A1 GP6 LRBA LSG1 MAST3 NUP188 OSGIN2 PLCH1 POLL PRSS38 STAB1 TEX2 TP53 ZNF311
